Paper: PMC5984538
Source: Rummagene, which extracts columns of genes from supplementary tables. Genes are given as human symbols even where the study used another organism, and not in the table's order.

Column: pnas.1803609115.sd01.xlsx-Gene_Ontologies-Adhesion
Genes (9): CD83, IL15, FSTL3, ICAM1, STAT5A, CCL5, MAP3K8, IRF1, RND1

Column: pnas.1803609115.sd01.xlsx-Gene_Ontologies-Cell_differentiation
Genes (9): CD83, IRF1, CXCL10, RASSF2, STAT5A, NEDD4L, TLR2, FSTL3, IL15

Column: pnas.1803609115.sd01.xlsx-Gene_Ontologies-Transport
Genes (10): IL1A, NEDD4L, CXCL11, CCL5, SELE, CXCL10, BBC3, MMP9, TLR2, ICAM1

Column: pnas.1803609115.sd01.xlsx-Gene_Ontologies-Phosphorylation
Genes (13): IL15, SQSTM1, TNFAIP3, GADD45B, CCL5, MMP9, NIBAN1, BIRC3, ICAM1, IL1A, TRIB1, CXCL10, MAP3K8

Column: pnas.1803609115.sd01.xlsx-Gene_Ontologies-Cell_Death
Genes (16): IFI44L, TLR2, CCL20, TRIB1, PTAFR, CCL5, TNFAIP3, CXCL10, IFIH1, SELE, IRF1, CXCL1, ICAM1, CXCL11, CXCL2, MX1

Column: pnas.1803609115.sd01.xlsx-Gene_Ontologies-Response_to_Stimuli
Genes (12): CCL7, SELE, TLR2, TRIB1, MMP9, CCL5, CXCL1, CCL20, ICAM1, CXCL11, CXCL10, CXCL2

Column: pnas.1803609115.sd01.xlsx-Gene_Ontologies-Inflammatory_Response
Genes (16): CCL20, IL15, TLR2, CCL5, CXCL2, CCL7, CXCL10, PTAFR, ELF3, CXCL11, CXCL1, IL1A, TNFAIP3, PTGS2, ICAM1, SELE

Column: pnas.1803609115.sd01.xlsx-Gene_Ontologies-Immune_system
Genes (23): IL15, TNFAIP3, CCL20, TANK, IKBKE, CD83, CXCL10, CCL5, MAP3K8, IFIH1, ICAM4, FSTL3, TLR2, STAT5A, ICAM1, BIRC3, SELE, CXCL1, IRF1, CCL7, RASSF2, CXCL11, CXCL2

Column: pnas.1803609115.sd01.xlsx-Gene_Ontologies-Signal_transduction
Genes (23): TNFAIP3, CXCL10, SQSTM1, TLR2, MAP3K8, IKBKE, IL15, ICAM1, CXCL11, TRAF1, GADD45B, BBC3, TRIB1, IRF1, NEDD4L, PRL, IL1A, BIRC3, RASSF2, CCL5, NUAK2, FSTL3, MMP9
